Gene lists read by software from the paper's tables and supplementary files (Rummagene). Names were converted to human gene symbols, whatever the organism studied; row order is not kept.

Genes (378): CHST11, CA8, ESR2, ABLIM3, ITGA11, PDE1A, DPP4, SGCZ, IL1RAP, PTGER4, PRSS35, TEAD4, ROBO2, LOX, MUSK, STC2, CXCL8, ELK3, DHRS9, PLEKHA7, NID2, FAM216B, LIN7A, EMB, CYTH1, OLR1, MCCC1, MFSD2A, SLC46A3, MOCOS, LAMC2, NPNT, PPARG, SPOCK2, FABP5, TPM3, IL22RA1, DDR1, PTGR1, FADS3, CYYR1, HEY2, RYR2, ASPN, TSPAN7, PLIN2, BCL11A, PERP, INSL3, RAP2A, BLVRA, LARGE2, ACTN1, NAP1L1, ETNK2, SCG2, TAGLN, DPYSL3, STEAP1, CALB2, PTGS2, TM4SF1, LPL, PLCXD3, NTS, SERPINB10, CD44, CPNE2, STYXL1, MARCHF11, FOXL2, CLEC12B, BLVRB, CAPN6, MYOZ2, PDE8B, SH3TC2, GRB14, CLDN1, PKD2L1, P4HA3, C1QTNF3, EFHD1, DAAM2, NPR2, RIMKLA, FSHR, CHN2, USP54, HEG1, RASL11B, PMEPA1, VDR, HCN1, SLC28A2, ST3GAL6, EMID1, STEAP2, GFRA1, TCEA3, ARHGEF28, CTHRC1, VEGFC, CHST8, SFRP2, RAB15, PVR, VNN1, SERPINB2, CMBL, SEMA5A, ARSJ, AKAP6, ETS1, CCN2, PDLIM1, CERS6, SDC1, TGFBI, RASGRP3, B3GALT2, FSTL3, CCDC3, PRKD1, TTPA, PARP14, SRGN, TNIK, CNIH3, NPS, MLLT11, ANKRD1, CCDC18, TLL2, F5, PTX3, ARHGAP20, SLC16A6, XDH, TLR6, SEMA3D, EFEMP1, ST8SIA4, EML5, PFN2, SPRY3, KCTD11, TOX2, EPB41L3, KCND2, MAP3K5, OMD, KCNN1, GPM6A, CRIM1, CNTN1, ADAM28, GREM1, BMP2, LIMA1, SH3BGR, LIF, SIKE1, NOS2, HTR1E, ENPP1, FST, FCGRT, WNT2B, EFNB2, RSPO3, DCC, ASRGL1, TMEM37, ANAPC5, PASD1, WDR19, EEPD1, CLCA2, SYNPR, QPCT, MOB3B, TREM1, LOXL4, F11R, SYTL2, CYP4F3, EPHA2, SLITRK4, GPR85, ITPK1, SLC22A3, MVK, EDNRA, GALNT13, KRT18, BEX2, CYP19A1, PDE1B, CCND2, COLGALT2, WNT5A, JAK3, NFKBIZ, RRM2, CDC14A, CDCP1, ASTN1, CAVIN3, FATE1, LHCGR, CHST2, ANGPT2, CAMK1D, CNN1, PTGES, NEXN, ALDH1A1, DSG2, CPT1A, ITGA4, GCLC, PDZRN4, CNN2, KDM7A, PRPS2, EMILIN2, ATF5, ARMC12, NT5DC1, SLC38A5, CA5B, TGFB2, NRXN1, PTPRD, MGST1, TRPM3, SOX6, APOD, UCP2, DES, DHRS3, PRR15, COL8A1, NUAK1, PLAUR, TLR2, CTSL, GABBR2, RBP4, COL21A1, LRRC8C, SLC16A5, SUSD4, SOX9, ITGA9, PMP22, IL33, TMEM171, SCIN, CPZ, XYLT1, TNFAIP2, LINGO2, CASP4, GPR50, AGMO, SERPINE2, SNX24, TRPC4, BASP1, MARK1, LRP8, LPCAT2, ANGPTL4, TRPM6, ING2, GXYLT2, EEIG2, LGI3, SRPX, ANXA3, TMEM38B, PGF, ZNF189, ARL4A, AMIGO2, CA14, AMH, OSMR, TMEM150C, LOXL2, MAP7D2, AFMID, PLA2R1, MAB21L2, PDPN, FSD1L, SEPTIN4, ARRDC4, STAMBPL1, INHA, NMB, IFI30, ARHGAP36, NDP, TNS1, IL1RN, VSTM4, GSTM3, THY1, AQP11, YEATS4, SLC37A2, CITED1, SOBP, PHLPP2, CSTB, MAP1LC3C, ELAPOR1, TBC1D8, INHBA, KIF1A, NALCN, CPE, A2M, CDH20, ABCB11, MBOAT1, EPS8, B3GNT3, CMC4, ADAM12, MMP2, CD36, PDLIM3, SPRY1, SLC17A9, CPT1B, ST3GAL4, FCGBP, SCFD2, FBXW7, RIPOR2, GPT, AP1S3, TGIF2, SLC18B1, RAB38, TRIB2, CDH12, GK, NPTX2, KIAA0319, HSD11B1, CCDC80, PDK4, TK1, SLC38A4, AMACR, PDE4A, ADAMTS9, TNNI3, GSTA2, CCND1, PDE3B, LRRC3B, FASLG, QRFPR, CEMIP, EDNRB, ADAM19, NELL2, COLEC12, IL18, BMP4, FAM78A, MET
Column: 12864_2021_7817_MOESM3_ESM.xlsx-OA_regulated_genes_DEGs-Gene_Symbol
Caption: analysis of OA vs. vehicle treated GCs after 8 days in culture resulted in 4**1**  Additional file 3: Table S1. List of OA regulated genes (DEGs)

Genes (52): FOXO1, ETS1, TIMP1, CCN2, CCL5, RIPK2, BMP7, CAMP, SRF, BRD2, DNMT3B, SERPINF1, TICAM1, CBX7, HLX, IL5, CEBPE, RETNLB, FN1, AMH, BMP15, SYVN1, GNA12, HSD11B1, IL6R, CSF2, NR5A1, SMAD7, EPHB4, PTHLH, TGFB3, IL1A, PPRC1, WNT3A, F7, HIF1A, TGFB1, EDN1, HOXD3, PPARA, NR4A2, PCDH11Y, ROCK2, MAP3K1, MYD88, RAC1, SPDEF, COL18A1, F2, PPARGC1A, RAF1, YAP1
Column: 12864_2021_7817_MOESM4_ESM.xlsx-Upstream_Regulators_Activated-Upstream_Regulator
Caption: Canonical Signaling Pathways, and Functions and Diseases. 98 “Upstream Regulators” were affected with z-scores >|**2**  Additional file 4: Table S2. OA regulated Upstream Regulators according to IPA analysis

Genes (22): CD36, SUSD4, ALDH1A1, CEMIP, ANKRD1, CYP19A1, CNIH3, CD44, DHRS9, EFEMP1, KCND2, CMBL, QRFPR, JAK3, SLC28A2, AFMID, SLC38A4, TLL2, CDH20, PLA2R1, ANGPTL4, NOS2
Column: 12864_2021_Article_7817.nxml--Gene_Symbol
Caption: analysis of OA vs. vehicle treated GCs after 8 days in culture resulted in 4**1**  Top 24 DEGs affected by OA treatment of cultured GCsALDH1A1ANGPTL4PAG11CD36SLC38A4PLA2R1KIAA1199DHRS9LOC537017ANKRD1CD44EFEMP1CYP19A1CNIH3JAK3TLL2CDH20SUSD4NOS2AFMIDQRFPRSLC28A2CMBLKCND2

Paper: PMC8243882
